Paper: PMC4615134
Source: Rummagene, which extracts columns of genes from supplementary tables. Genes are given as human symbols even where the study used another organism, and not in the table's order.

Column: main.nxml--Compound_number
Caption: to NIST libraries, and a further three unknown volatile compounds were also detected (see **Table 1**)  VOC compounds putatively identified in rocket accessions by TD-GC–MS-TOF with retention indices, CAS registry number, chemical group, and references for identifications in previous studiesC1C2C3C4C5C6C7C8C9C10C11C12C13C14C15C16C17C18C19C20C21C22C23C24C25C26C27C28C29C30C31C32C33C34C35C36C37C38C39C40C41C42
Genes (22): POLR3H TBL1XR1 C3 C12orf57 C7 POLR3E C5 NUCLEOLIN SUPT20H CD82 C4A CDK5RAP1 C2 POLR3F C9 MIEN1 CNOT11 CKLF PLAC8 BBS9 C6 POLR3G
